Paper: PMC4682065
Gene lists read by software from the paper's tables and supplementary files (Rummagene). Names were converted to human gene symbols, whatever the organism studied; row order is not kept.

Column: main.nxml--Unnamed_4
Caption: from PKD2, 34 CNVs were detected in PKD2iPSC c78, and 32 in PKD2iPSC e11 (**Table 2**)  Copy-Number Variations and Exome Variants Detected by CGH and Exome Sequencing in Edited PKD2iPSCsTypeDELLOHAMPGenePHF2ZNF747SNX3TUBGCP6TARC2TNRC18MBD2RUSC2APOA5
Genes (8): APOA5, MBD2, PHF2, RUSC2, SNX3, TNRC18, TUBGCP6, ZNF747
